Paper: PMC6362898
Gene lists read by software from the paper's tables and supplementary files (Rummagene). Names were converted to human gene symbols, whatever the organism studied; row order is not kept.

Column: fimmu-10-00037.nxml--CD_molecule
Caption: (37), this multifunctional tetraspanin protein was detected in high quantities in all proteomics samples (**Table 2**)  CD molecules identified in Atlantic salmon IgM+ B cell samplesCD9CD11aCD11cCD18CD22CD40CD45CD53CD63CD68CD79ACD81CD84-H1CD87CD98CD147CD156cCD184CD185CDw199CD282
Genes (18): CD40, CCR9, CD22, CD79A, PLAUR, CD53, CD9, ITGB2, CD68, CXCR5, PTPRC, CD81, CD63, BSG, SLAMF9, ADAM10, CXCR4, TLR2
